Paper: PMC11079022 (part 2 of 3)
Source: Rummagene, which extracts columns of genes from supplementary tables. Genes are given as human symbols even where the study used another organism, and not in the table's order.

Column: 42003_2024_6201_MOESM4_ESM.xlsx-Fig3a-NN-HF-SYMBOL
Genes (1240): AACS, ABCB1, ABCC2, ABCC5, ABHD12B, ABHD4, ABHD5, ABHD6, ABI1, ABL1, ABLIM3, ABTB2, ACAA2, ACAP2, ACAT2, ACMSD, ACOXL, ACSL4, ACSS2, ACTB, ACTN1, ACTR3C, ACVR1, ADAM17, ADAM9, ADAMTS14, ADCY3, ADCY8, ADGRE5, ADGRF3, ADGRG4, ADGRG6, ADK, ADRA1B, ADRA1D, AEN, AFAP1, AFDN, AFF4, AGK, AGO3, AGPAT4, AK3, AK5, AKAP10, AKAP12, AKAP13, AKIRIN2, AKR1B10, ALDH3B2, ALDH8A1, ALG14, ALKBH8, AMZ1, ANGPTL4, ANK3, ANKRD13C, ANKRD17, ANKRD33B, ANKRD50, ANKRD52, ANKS6, ANLN, ANO10, ANO2, ANXA10, ANXA2, AOX1, AP1AR, AP1B1, AP1M1, AP3B1, AP3D1, AP3S2, AP4E1, APBB2, APOOL, APPL2, AQP8, ARAF, AREG, ARFGEF2, ARHGAP10, ARHGAP12, ARHGAP21, ARHGAP24, ARHGAP26, ARHGAP29, ARHGAP32, ARHGAP35, ARHGEF10L, ARHGEF16, ARHGEF3, ARID1A, ARID3B, ARK2N, ARL2, ARMH3, ARPC5, ARSJ, ARVCF, ASCC2, ASCC3, ASH2L, ASPH, ASPRV1, ATAD2, ATAD2B, ATE1, ATF6, ATF7, ATG5, ATG7, ATL1, ATP13A3, ATP2A1, ATP2A2, ATP2B4, ATP5MC2, ATP8B4, ATP9A, ATXN10, ATXN2, AVL9, B3GALNT2, B3GNT5, B4GALNT2, B4GALT5, BACH1, BACH2, BAZ1B, BAZ2B, BBC3, BCAP31, BCAR3, BCAS3, BCKDHB, BICD1, BICRA, BICRAL, BIN3, BLID, BLTP3A, BMAL2, BNC1, BPIFB4, BRIP1, BSPH1, BSPRY, BTAF1, C12orf56, C17orf67, C1D, C1GALT1, C1QL2, C1orf105, C1orf116, C1orf52, C22orf42, C7, CA14, CACNA1A, CALB1, CALCOCO2, CAP1, CAPN13, CAPRIN1, CAPZA1, CASZ1, CATSPERE, CBL, CC2D2A, CCAR1, CCDC73, CCDC80, CCDC83, CCM2, CCNP, CCNT1, CCNY, CD109, CD2AP, CD44, CD55, CD9, CDA, CDC20, CDC25A, CDC42BPA, CDC42BPB, CDC50A, CDC73, CDCA2, CDH1, CDH3, CDK15, CDK17, CDS2, CELF1, CELSR1, CENPA, CENPE, CENPF, CENPT, CEP112, CEP128, CEP152, CEP350, CEP68, CEP76, CFAP20DC, CFAP298-TCP10L, CFAP53, CHD2, CHST11, CHST15, CIMAP1D, CLASP2, CLDN12, CLNK, CLPX, CLSTN1, CLTB, CMIP, CNOT7, CNTF, COG6, COG7, COL17A1, COL21A1, COL28A1, COL4A6, COMMD5, COX20, CPA6, CPD, CPEB3, CPM, CRACD, CREB3L3, CRISPLD2, CRK, CRLF3, CRYBA1, CRYBG1, CSTF2, CTAGE1, CTDSPL2, CTNNA1, CTPS1, CTRC, CTRL, CTSB, CTSL, CUL4A, CUTC, CUX1, CWC27, CWH43, CXCL13, CXXC5, CYB5B, CYFIP1, CYFIP2, CYP24A1, CYP2C8, CYRIB, CYSTM1, DAD1, DAGLB, DARS1, DCAKD, DCBLD2, DCLK3, DCP2, DCTD, DCTN6, DDX42, DDX47, DDX55, DDX59, DENND2B, DENND5A, DEPDC5, DERA, DERL1, DGLUCY, DHCR24, DIP2B, DIP2C, DIRAS3, DISP1, DLG3, DLG5, DMXL2, DNAH17, DNAH5, DNAH8, DNAJC10, DNAJC5, DNMBP, DOCK10, DOCK5, DOCK9, DPF3, DPP6, DPY19L2, DPY30, DSE, DST, DSTYK, DUSP7, DVL1, DYM, DYNC1H1, DYNC1I2, DYNC1LI2, DYRK1A, DYSF, E2F7, EARS2, EBF2, EBP, ECPAS, EFR3B, EHMT1, EID3, EIF2AK3, EIF3E, EIF3K, EIF3L, EIF3M, EIF4B, EIF4E2, EIF4G1, EIF5, ELK3, ELL, ELOVL6, EMB, EMC3, EML6, ENAM, EP300, EPAS1, EPB41, EPB41L2, EPC1, EPHB2, EPN1, EPS8, ERC1, ERGIC1, ERO1A, ESR1, ETS1, EVC, EXOC1, EXT1, F11R, FABP5, FADS1, FAF1, FAF2, FAM168A, FANCE, FAR2, FARP2, FASLG, FASN, FAT1, FBN1, FBXL2, FBXL5, FBXO28, FBXO9, FBXW11, FCHO2, FCHSD1, FCRLB, FEM1C, FGD6, FGF1, FGF2, FHIP1A, FIBCD1, FKBP15, FKBP1A, FLNB, FLNC, FMNL2, FNBP1, FRMD6, FSTL1, FSTL3, FUBP1, FYB1, GABARAPL1, GADD45A, GALNT12, GALNT15, GATB, GBE1, GCC2, GCNA, GDA, GDPD4, GIPC2, GIT2, GJA3, GJC1, GJE1, GLB1, GLI1, GLIS3, GLS, GNAI1, GNAT3, GNG12, GNL2, GOLGA4, GOLGA5, GOLGA7, GOLM2, GPAT3, GPATCH2L, GPC3, GPI, GPR37L1, GPR75-ASB3, GPRC5A, GPX4, GRAMD1C, GRAMD2A, GRAMD2B, GREB1L, GRHL1, GRHL3, GRIK2, GRIK5, GRIN2B, GRM8, GTF2F2, GTF2IRD1, GTPBP1, GUSB, H2BC13, HAP1, HAPSTR1, HBE1, HEATR5A, HEBP2, HECTD1, HERC3, HHEX, HIBADH, HIF1A, HIVEP2, HLCS, HM13, HMGA2, HMGCS1, HMGXB3, HNRNPA2B1, HNRNPCL1, HNRNPDL, HNRNPH1, HNRNPH3, HNRNPR, HOXA1, HPS1, HRH1, HSPA12A, HSPB1, HSPH1, ID2, IDS, IFNA5, IGF2BP2, IGSF23, IL4R, ILRUN, INO80, INPP4B, INPP5B, INPP5F, INSIG2, INTU, IPO7, IRAK1BP1, IRAK2, IRF2BP2, IRS2, ITGA2, ITSN1, JARID2, JAZF1, JPT2, KANK1, KANK2, KAT6B, KATNBL1, KAZN, KBTBD12, KCNAB1, KCNF1, KCNK1, KCNK18, KCNK3, KCNMA1, KCNS1, KCP, KCTD19, KDM4C, KDM6A, KIAA0753, KIAA1549, KIAA1549L, KICS2, KIF26B, KIF2A, KIF9, KISS1R, KITLG, KLF12, KLF2, KLHL32, KPNB1, KYNU, LAMA3, LAMA4, LAMC1, LAPTM4B, LARP1, LAX1, LCMT1, LGMN, LGSN, LIMA1, LIMCH1, LIMS1, LMBR1, LMO7, LOC105379198, LONRF2, LOXL2, LPAR3, LPP, LRBA, LRCH1, LRP11, LRRFIP2, LSAMP, LTAP1, LTBP2, LTO1, LUC7L2, LYPLA1, LYRM1, LYST, LZTS2, MAD1L1, MAEA, MAGI1, MAGI3, MAGOHB, MANBA, MANF, MAOA, MAOB, MAP3K13, MAP3K20, MAP3K4, MAP3K7, MAP4K5, MAP7D1, MAP7D3, MAPK1, MAPK8IP3, MAPKAP1, MAPKAPK3, MARCHF1, MARCHF7, MARCKS, MAST2, MATR3, MAVS, MCC, MCCC1, MCF2L2, MCOLN2, MCU, MDFIC, MDH2, MDM2, MED1, MED15, MED18, MED6, MEI1, METAP1D, METTL13, METTL16, METTL21A, METTL5, METTL8, MFHAS1, MGAT4C, MGLL, MICAL2, MIMS1, MIX23, MMP13, MMUT, MNAT1, MNT, MORC3, MOSPD1, MOV10, MPP7, MRGPRX1, MROH8, MRPL15, MRPS10, MRPS15, MRTFA, MSH3, MTAP, MTHFD2L, MTMR1, MTOR, MTURN, MTUS1, MYBL2, MYD88, MYH9, MYL12B, MYO1B, MYO1E, MYO9B, MYOZ2, MYPN, NAA35, NAA50, NAALADL2, NAB1, NABP1, NACA, NALCN, NANOS1, NAT2, NAV3, NBEA, NBEAL1, NCAPH, NCEH1, NDRG1, NDUFAF2, NEDD4, NEDD9, NFATC2, NFIC, NFX1, NID1, NIF3L1, NLK, NLN, NLRC5, NMD3, NOC3L, NOCT, NOG, NOL10, NOL11, NOM1, NOP14, NOP56, NOTCH2, NPC1, NPEPPS, NPLOC4, NPM1, NR2E3, NR5A2, NRDC, NRG2, NRP1, NRXN2, NSA2, NSD2, NSMCE2, NSUN6, NTAQ1, NTRK2, NUDT13, NUP155, NUP160, NUP210, NUP58, NUP88, NUP98, OGT, OPHN1, OR51B5, OR51I2, OR52D1, ORC2, ORC4, OSBP2, OSBPL9, OSMR, OXR1, P2RX4, P3H2, P4HB, PAAF1, PABIR3, PABPC1, PACC1, PALD1, PALM2AKAP2, PANX1, PAQR5, PARD3, PARL, PATJ, PC, PCIF1, PCLO, PCNX1, PCNX2, PCSK5, PDCD2L, PDCD6IP, PDLIM1, PDLIM3, PDLIM5, PDP1, PDPR, PDZRN4, PEDS1, PEX14, PFDN1, PFDN2, PGGT1B, PGK1, PHAX, PHB1, PHLDA1, PI4K2A, PIF1, PIK3CB, PIM1, PIN4, PIP4K2A, PITPNC1, PITPNM2, PIWIL2, PJA1, PKD1L2, PKM, PKN1, PKN2, PLAAT2, PLAGL1, PLCB4, PLCL2, PLCZ1, PLEK2, PLEKHA5, PLIN2, PLPP1, PMAIP1, PNMA1, PNRC2, POLR3A, POLR3B, POLR3GL, PPARG, PPIF, PPP1R12B, PPP1R1C, PPP1R9A, PPP2R1A, PPP2R2A, PPP2R5E, PPP3CA, PPP3CB, PRDM1, PRDM4, PRDX3, PRELID2, PRF1, PRICKLE1, PRKAB2, PRKAG2, PRKCE, PRKN, PRMT5, PRORP, PROSER2, PRPH2, PRR11, PRR12, PRRC2C, PRSS23, PRSS3, PSD3, PSMA5, PSMB7, PSMD1, PTCHD4, PTGES3, PTGFR, PTK2, PTP4A1, PTP4A2, PTPN23, PTPN9, PTPRB, PTPRE, PTPRM, PTPRZ1, PTRH2, PTTG1IP2, PUM1, PYM1, R3HDM2, RAB11FIP1, RAB1A, RAB31, RAB38, RAB3GAP1, RABGGTB, RAC1, RAD18, RAD23B, RAD51B, RAD54B, RALBP1, RALGAPA1, RANGAP1, RAP1GDS1, RAP2B, RAPGEF1, RAPGEF2, RAPGEF4, RASAL2, RASSF1, RASSF10, RASSF5, RBBP4, RBBP7, RBBP8, RC3H1, RCL1, RDX, RELCH, REN, REPS1, REPS2, REV1, RFC1, RFC4, RFPL1, RFWD3, RGS2, RGS4, RGS6, RGS9, RHBDD1, RIC1, RIPK2, RIT1, RMC1, RMDN1, RMND5A, RNASE1, RNASEH1, RNF114, RNF115, RNF126, RNF145, RNF169, RNF185, RNF19B, RNF216, RNF8, ROCK2, ROR2, RPAIN, RPF2, RPL27, RPN1, RPRD1B, RPS29, RPS4X, RPTN, RRAS2, RRM2, RRP12, RSF1, RSL1D1, RSPRY1, RSRC1, RSRC2, RSRP1, RTKN2, RTN4, RTTN, RUBCNL, RUNX2, RUVBL1, S100A2, SACK1B, SAE1, SAMD13, SAMD4A, SAMD9, SAMD9L, SAP18, SAPCD2, SARS1, SART3, SBF2, SCHIP1, SCOC, SDHA, SEC23B, SEC24C, SEC31A, SEC61G, SEMA3A, SEMA3C, SEMA4B, SERBP1, SERINC2, SERINC3, SERP1, SERPINA3, SERPINB1, SERPINB7, SERTAD2, SETD2, SETX, SF3B3, SFN, SFR1, SFSWAP, SFT2D3, SGMS2, SH3BP4, SH3GL3, SH3KBP1, SH3RF2, SH3TC2, SHANK2, SHB, SHC3, SHD, SHOC1, SHTN1, SIAH3, SIGLEC15, SIK2, SIK3, SIN3B, SIPA1L3, SKAP2, SLC10A7, SLC12A6, SLC15A1, SLC24A1, SLC24A4, SLC26A7, SLC2A14, SLC2A2, SLC2A3, SLC2A7, SLC35A1, SLC35E1, SLC35F4, SLC38A6, SLC38A9, SLC4A1AP, SLC4A7, SLC60A2, SLC7A11, SLCO1B3-SLCO1B7, SLK, SLMAP, SMARCC1, SMG5, SMG6, SMIM23, SMKR1, SMOC2, SMPDL3A, SMURF2, SND1, SNRPE, SNU13, SNX14, SNX27, SNX33, SOD2, SORBS1, SORBS3, SP6, SPAG16, SPATA17, SPATA4, SPATS2, SPATS2L, SPCS3, SPDEF, SPIN1, SPINK2, SPMIP2, SPON1, SPOPL, SPPL3, SPRED2, SPRY4, SPRYD4, SPTLC2, SRC, SREBF2, SRFBP1, SRGAP2, SRI, SRPK2, SRRM1, SRSF3, SSR3, SSUH2, ST6GALNAC1, ST6GALNAC2, STAU2, STC1, STK11, STK24, STK33, STK35, STON2, STPG1, STRN3, STX11, SUGCT, SUN1, SUSD1, SVIL, SYF2, SYNE1, SYNE2, SYNJ2, SYP, SYT1, SZT2, TAB2, TACC3, TAF1A, TAFA3, TANC2, TANK, TAX1BP1, TBC1D14, TBC1D23, TBC1D4, TBC1D8, TBCE, TBPL2, TBX18, TCEAL1, TEAD1, TEC, TEF, TESPA1, TET3, TFCP2, TFDP2, TFPI, TGFA, THAP4, THOC2, THRAP3, THUMPD3, TIAM1, TLK2, TLN2, TM2D3, TM4SF1, TMBIM4, TMC2, TMCC1, TMCC3, TMCO2, TMEM106B, TMEM131L, TMEM14C, TMEM171, TMEM217, TMEM218, TMEM230, TMEM245, TMEM39B, TMEM45B, TMEM50A, TMEM63C, TMEM86A, TMOD3, TMPRSS13, TMTC3, TNFAIP3, TNFAIP8, TNFRSF10A, TNFRSF10D, TNFSF4, TNIP1, TNRC6C, TOB1, TOMM40, TP53BP2, TP53INP2, TPD52L2, TPRG1, TRA2B, TRAF2, TRAK1, TRIB1, TRIM24, TRIM25, TRIM45, TRIM8, TRIO, TRPC4AP, TRPM4, TSC22D2, TSEN2, TSPAN3, TSPAN5, TSPAN9, TTBK2, TTC19, TTC7B, TTF2, TUBB2A, TULP3, TULP4, TUT1, TXNDC17, TXNDC8, TXNRD1, TYW1, UAP1, UBAP1, UBAP2, UBC, UBE2D2, UBE2E1, UBE2E2, UBE2G1, UBE2R2, UBE2W, UBE3D, UBR3, UGDH, UGP2, UNC5C, UNC5CL, UNKL, UPP2, UQCC1, UQCRC2, USP10, USP33, USP49, USP6NL, UTP25, UTRN, VCF1, VDAC1, VDAC2, VPS26C, VPS37C, VPS53, VSNL1, WAC, WASHC5, WDFY2, WDR37, WDR38, WFDC3, WNT16, WWTR1, XPO1, XPO6, XRCC6, XYLT1, YARS1, YBX3, YIPF4, YWHAZ, ZBBX, ZC3H15, ZCCHC4, ZCCHC7, ZCCHC8, ZDHHC18, ZDHHC7, ZDHHC9, ZFAND3, ZFAND5, ZFHX3, ZFYVE9, ZGRF1, ZMIZ2, ZMYND11, ZNF18, ZNF19, ZNF195, ZNF212, ZNF254, ZNF283, ZNF33A, ZNF365, ZNF385B, ZNF404, ZNF407, ZNF431, ZNF44, ZNF462, ZNF519, ZNF554, ZNF565, ZNF655, ZNF782, ZNF83, ZNRF3, ZYG11B

Column: 42003_2024_6201_MOESM4_ESM.xlsx-Fig3a-NN-NE-ENSEMBL; 42003_2024_6201_MOESM4_ESM.xlsx-Fig3a-NN-NE-SYMBOL
Genes (359): ABCB1, ABLIM3, ABTB2, ACAP2, ADAM17, ADRA1D, AHDC1, AJUBA, AK3, ALKBH8, ANGPTL4, ANKRD50, ANXA1, ANXA2, ANXA3, AP1AR, AP3D1, AP4E1, ARAF, ARF6, ARHGAP12, ARHGAP18, ARHGAP29, ARHGAP42, ARHGEF10L, ARHGEF16, ARID5B, ARRDC3, ASPH, ATG12, ATG5, ATP2A2, ATP9A, AURKB, B4GALT5, BCAR3, BCKDHB, BICD1, BLID, BLTP2, BLTP3A, BSPH1, BTNL9, C1QL2, C1QTNF8, C1orf116, C6orf141, CAB39, CACNA1A, CAPN13, CAPNS1, CAPZA1, CBR4, CBX4, CCDC83, CCN5, CCNP, CCNY, CDA, CDC20, CDC25A, CDH3, CDK14, CDS2, CELF5, CENATAC, CEP112, CEP68, CHST15, CITED2, CKM, CLIP4, CLTB, COL5A2, COLQ, CPM, CPOX, CRCP, CREB3L3, CRIP2, CRY2, CRYBA1, CSNK1A1, CSNK2A1, CTBP2, CTNND1, CTRL, CTSB, CTSL, CUX1, CXXC5, CYB5B, CYFIP2, DAGLB, DCBLD2, DDIT4, DDX39A, DDX3X, DDX6, DERPC, DNAH8, DNAJB1, DNAJB12, DNM2, DNMBP, DOT1L, DPY30, DYM, DYNC1LI2, E4F1, EARS2, ECPAS, EIF1, EIF3M, EIF4B, EIF4G1, ELF3, ELP3, ENO1, ENPEP, ERCC1, ERRFI1, F11R, FAM3C, FAR2, FAT1, FBLN1, FCHO2, FGF1, FIBCD1, FIG4, FLNA, FMNL2, FOXK1, FSCN1, FTH1, GADD45B, GARS1, GET4, GLI1, GOLM2, GRHL3, GTPBP1, H2BC11, HAPSTR1, HECTD1, HEXIM1, HIF1A, HMGA1, HMGA2, HNRNPA1, HNRNPA2B1, HNRNPH3, HORMAD2, HOXA1, HSPB1, HTR1B, IGF1R, IGSF23, INF2, IPO7, ITCH, ITPRID2, JADE2, JAK1, JARID2, JMJD1C, JUN, KCNAB1, KCNE4, KCNK18, KCNMA1, KIAA2013, KISS1R, KITLG, KLHL42, LAMA4, LASP1, LCMT1, LMAN1L, LOC400499, LRCH1, LRP11, LRPPRC, LRRFIP1, LUC7L2, LZTS2, MAGI3, MAPKAP1, MATR3, MAVS, MCOLN2, MED18, MED6, MET, MKNK2, MLLT10, MLLT3, MNT, MOB3A, MOSPD1, MPP7, MRPS15, MSI2, MSRB3, MTDH, MTLN, MYCBP2, MYO9B, MYOZ2, MYPN, NAA35, NAA50, NALCN, NBEA, NBEAL1, NDUFB7, NFIC, NPEPPS, NQO1, NRF1, NUP210, NUP88, OSCP1, OXR1, P2RX4, P3H3, P4HA1, PALLD, PAQR5, PCNX2, PDCD6IP, PDP1, PFDN1, PFDN2, PGK1, PGM1, PHAX, PHLDB2, PIK3CB, PIP4K2A, PKM, PLEK2, PLK2, PLOD1, PNRC2, POLR3B, PPA1, PPP1R1C, PPP2R2A, PRAG1, PRMT2, PRMT7, PROSER2, PRR16, PSMD12, PTCHD4, PTGES3, PTP4A2, PTPRB, PTPRM, QSOX1, R3HDM2, RAB1A, RAB3GAP1, RAB7A, RABGGTB, RAC1, RAD1, RALBP1, RASAL2, RASGEF1A, RBCK1, RCC2, REXO1, RFC4, RFWD3, RGS4, RIMBP2, RMC1, RNF141, RPF2, RRP12, RSL1D1, RTN2, RUNX2, RXFP4, S100A6, SACK1B, SAP18, SAPCD2, SBSPON, SCG2, SEMA4B, SERTAD2, SETD5, SF3B3, SFSWAP, SH3RF2, SIK2, SLC35F2, SLC38A4, SLC3A2, SLMAP, SLX4IP, SP3, SPAG16, SREBF2, SRRM3, SSH2, SSR1, SSR3, ST6GALNAC1, STC2, STK11, STK39, STK40, SVIL, SYNE2, SYNGR4, SYP, SYTL1, TANGO6, TEX44, TIAM1, TMBIM6, TMEM171, TMEM218, TMEM63C, TMEM86A, TRA2B, TRAK1, TRIB1, TRIB3, TRIM24, TRIOBP, TRPM4, TSC22D1, TSEN2, TTC19, TTC7A, TUBB2A, TUBB8, TXNRD2, UBC, UBE2D2, UBXN1, USP10, UTRN, VCL, VPS13D, WAC, WDR38, YBX3, YIPF4, ZCCHC14, ZFP36L2, ZMIZ1, ZNF365

Column: 42003_2024_6201_MOESM4_ESM.xlsx-Fig3a-NN-HE-ENSEMBL
Genes (1233): AACS, ABCB1, ABCC2, ABCD4, ABHD12, ABHD14A, ABHD4, ABHD5, ABLIM3, ABTB2, ACAP2, ACAT2, ACIN1, ACSS2, ACTB, ACTN1, ADGRE5, ADGRL1, ADPRHL1, ADRA1B, ADRA1D, ADRM1, AFF4, AFG3L2, AGPAT4, AHCY, AHDC1, AHNAK, AHRR, AJUBA, AK2, AK3, AK4, AKAP12, AKIRIN1, AKR1B10, ALDH3A1, ALDOA, ALG14, ALKBH4, ALKBH8, AMD1, AMZ1, ANGPTL4, ANK3, ANKRD11, ANKRD13C, ANKS6, ANLN, ANO10, ANXA10, ANXA2, AP1AR, AP1B1, AP1M1, AP3D1, AP4E1, APC2, APPL2, AQP8, ARAF, ARHGAP10, ARHGAP12, ARHGAP21, ARHGAP26, ARHGAP29, ARHGAP35, ARHGEF1, ARHGEF10L, ARHGEF12, ARHGEF16, ARHGEF18, ARHGEF19, ARHGEF2, ARID3B, ARID5B, ARIH2, ARK2N, ARMH3, ARMH4, ARPC5, ARPP19, ARRDC3, ASCC2, ASH2L, ASPH, ATAD2, ATAD2B, ATE1, ATG12, ATG5, ATP11A, ATP13A3, ATP2A2, ATP2B4, ATP5F1B, ATP5F1C, ATP5IF1, ATP5MC1, ATXN10, ATXN2, AURKB, B4GALNT2, B4GALT5, BAZ1B, BAZ2A, BBC3, BBS12, BCAN, BCAP31, BCAR3, BCAS3, BCKDHB, BCL2A1, BCL7B, BICD1, BICRA, BICRAL, BIN3, BLID, BLTP2, BLTP3A, BMAL2, BORA, BORCS7, BPIFB4, BRD4, BRIP1, BSPH1, BSPRY, BTNL9, BUB1, C12orf56, C17orf67, C19orf85, C1QBP, C1QL2, C1QTNF8, C1orf105, C1orf116, C1orf202, C1orf52, C22orf42, C6orf141, C6orf89, CA12, CAB39, CACNA1A, CACNA1E, CALCOCO2, CALHM2, CAPN13, CAPNS1, CAPRIN1, CAPZA1, CATSPERE, CAV2, CAVIN1, CBR4, CBX4, CBX8, CCDC124, CCDC47, CCDC69, CCDC73, CCDC83, CCDC85B, CCM2, CCN5, CCNB1IP1, CCNP, CCNT1, CCNYL1, CCT4, CD320, CD44, CD70, CD81, CDA, CDC20, CDC25A, CDC42BPA, CDC42BPB, CDC50A, CDC6, CDCA4, CDH3, CDK5RAP3, CDKN2C, CDS2, CELF1, CELSR1, CENATAC, CEP112, CEP350, CEP68, CEP76, CERS4, CFAP298-TCP10L, CFAP45, CFAP53, CFAP74, CHCHD5, CHD2, CHD4, CHIT1, CHST15, CITED2, CKB, CKM, CLASP2, CLEC16A, CLPX, CLTB, CLUH, CMIP, CNBP, CNTNAP3B, COG7, COL17A1, COL28A1, COLQ, COMMD5, CORO1C, COX20, CPED1, CPM, CPNE1, CPOX, CRACD, CRCP, CREB3L3, CRIP2, CRISPLD2, CRK, CRKL, CRLF3, CRYBA1, CSNK1A1, CSRP1, CTBP2, CTDSPL2, CTIF, CTNNA1, CTNNBIP1, CTNND1, CTPS1, CTRC, CTRL, CTSB, CTSL, CUL4A, CUTC, CUX1, CXXC5, CYB5B, CYFIP2, DAD1, DAGLB, DARS1, DBF4, DCAKD, DCBLD2, DCTD, DCTN6, DDA1, DDIT4, DDR2, DDX10, DDX39A, DDX3X, DDX42, DDX54, DDX55, DDX6, DEDD2, DENND2D, DENND5A, DENND6B, DEPDC5, DERA, DERL1, DERPC, DGKZ, DHRS1, DIDO1, DIP2A, DIP2B, DIP2C, DIRAS3, DISP1, DLG1, DNAH8, DNAJB1, DNAJB12, DNAJB2, DNAJC10, DNAJC3, DNM1L, DNM2, DNMBP, DOCK9, DOT1L, DPY30, DST, DTWD1, DUSP11, DUSP7, DYM, DYNC1H1, DYNC1LI2, DYNLL1, DYNLT1, E4F1, EARS2, EBP, ECHDC3, ECPAS, EDC4, EFCAB5, EGLN3, EHD2, EHMT1, EID3, EIF1, EIF3B, EIF3E, EIF3L, EIF3M, EIF4B, EIF4E, EIF4E2, EIF4G1, EIF5, ELF3, ELK3, ELL, ELP3, ELP6, EMC3, EML6, ENDOD1, ENO1, ENPEP, ENSA, ENTPD6, EP300, EPB41L2, EPHA10, EPHA2, EPHB4, ERC1, ERGIC1, ERI1, ERMP1, ERVH48-1, ESCO2, ESR1, ESYT1, ETF1, ETV2, ETV5, EVL, EWSR1, EXOC1, EXOSC2, F11R, FABP5, FADS1, FAM174C, FAM186A, FAM3C, FAR2, FASN, FAT1, FBLN1, FBN1, FBP1, FBXL19, FBXL5, FBXO28, FBXW11, FCHO2, FCRLB, FEN1, FER1L6, FES, FGD3, FGF1, FGF2, FHIP1A, FIBCD1, FIG4, FKBP15, FKBP1A, FKBP4, FLNA, FLT3LG, FLYWCH1, FMNL2, FNBP1L, FOSL2, FOXK1, FOXK2, FOXO3, FSCN1, FSTL1, FTH1, FTL, FUBP1, FYB1, FZD5, G3BP1, GABARAPL1, GADD45A, GADD45B, GALNTL6, GAS7, GATAD2B, GATD1, GBE1, GCC2, GDF15, GDPD4, GGA2, GIGYF2, GIT1, GIT2, GJA3, GLCE, GLG1, GLI1, GLIPR1L1, GNAI1, GNB5, GNG12, GNG4, GOLGA2, GOLGA4, GOLGA5, GOLGA6B, GOLGA7, GOLM2, GOLPH3, GOT2, GPBP1, GPD2, GPM6A, GPRC5A, GPX4, GRAMD2B, GRHL1, GRHL3, GRIK5, GRIN2B, GRIN2D, GRM8, GRXCR2, GSPT1, GSR, GTF2E2, GTF2F2, GTPBP1, GUSB, H1-0, H2AC15, H2BC11, H2BC13, HAPSTR1, HAUS6, HBE1, HBEGF, HDHD3, HELLS, HEXIM1, HHEX, HIF1A, HIP1, HLCS, HM13, HMBS, HMG20B, HMGA1, HMGA2, HMGCS1, HMGXB3, HMX3, HNRNPA1, HNRNPA2B1, HNRNPC, HNRNPD, HNRNPH1, HNRNPH3, HNRNPL, HNRNPR, HORMAD2, HOXA1, HR, HRG, HRK, HSP90AA1, HSPA12A, HSPA4, HSPA8, HSPA9, HSPB1, HSPE1, HSPH1, HTR1B, HTR6, IDI1, IDS, IFNGR2, IGBP1, IGF1R, IGF2BP2, IGSF23, IGSF3, ILF3, ILRUN, IMMT, IMPDH2, INF2, INPP5A, INPP5B, INSIG2, INTU, IP6K2, IPO7, ISG20, ISYNA1, ITCH, ITGB1, ITGB4, ITPRID2, JADE2, JARID2, JAZF1, JPT1, JPT2, JUN, JUND, KANK1, KATNA1, KATNBL1, KAZN, KBTBD12, KCNAB1, KCNAB2, KCNE4, KCNK18, KCNMA1, KCNS1, KCP, KDM6A, KDSR, KHDC4, KIAA1549, KIAA1549L, KIAA2013, KIF26B, KIF9, KIFC3, KISS1R, KITLG, KLF10, KLF2, KLHL42, KPNB1, KREMEN2, KRT18, KRT8, LAMA4, LAMC1, LAPTM4B, LARP1, LARP4, LASP1, LAX1, LCMT1, LDHA, LGMN, LGSN, LIMA1, LIMCH1, LIPH, LIPK, LMAN1L, LMO7, LOC112694756, LOC400499, LOXL2, LPP, LRBA, LRCH1, LRP11, LRPPRC, LRRC59, LRRC75A, LRRFIP1, LRRFIP2, LTBP3, LTO1, LUC7L2, LYPLA2, LZTS2, MACROH2A1, MAEA, MAFK, MAML1, MANBA, MANF, MAOB, MAP2K1, MAP2K2, MAP4, MAP4K5, MAP7D1, MAP7D3, MAPK1, MAPK13, MAPK8IP3, MAPK9, MAPKAP1, MAPKAPK3, MARCHF1, MARCHF7, MARK3, MARS1, MAST2, MATR3, MAVS, MCCC1, MCM5, MCOLN2, MCPH1, MEAK7, MED15, MED18, MED6, MEI1, MELK, MET, METTL16, METTL2B, METTL5, MICALL1, MKNK2, MLLT10, MLLT3, MMS19, MMUT, MNT, MOB3A, MORC3, MORF4L1, MOSPD1, MOV10, MPP7, MRGPRX1, MRPL34, MRPL4, MRPL42, MRPS10, MRPS15, MRPS18A, MRTFA, MS4A13, MSL1, MSMO1, MTAP, MTARC2, MTCH1, MTCL2, MTDH, MTHFD1L, MTHFD2, MTHFD2L, MTLN, MTOR, MTURN, MXD1, MYBL1, MYBL2, MYCBP2, MYH9, MYL12B, MYO9B, MYOF, MYOZ2, MYPN, NAA25, NAA35, NAA50, NAB2, NABP1, NACA, NANS, NBEA, NBEAL1, NCAPH, NCOA3, NDRG1, NDUFAF5, NDUFB7, NECTIN1, NFE2L2, NFIC, NFX1, NFYC, NIBAN2, NIF3L1, NMD3, NOC3L, NOCT, NOL10, NOL11, NOL6, NOP14, NOP56, NOS1AP, NOSIP, NPC1, NPEPPS, NQO1, NR2E3, NRDC, NRF1, NRP1, NSD2, NT5C, NT5E, NTSR1, NUCB2, NUP133, NUP210, NUP58, NUP88, NUP98, NXN, OR51B5, OR52D1, OR5K1, OSBPL9, OSCP1, OXR1, P2RX4, P3H2, P3H3, P4HA1, P4HB, PADI2, PANX1, PAQR5, PARD3, PARL, PARP4, PATJ, PC, PCBP3, PCLO, PCNX1, PCNX2, PDCD2L, PDCD6IP, PDIA5, PDLIM1, PDPR, PDZRN4, PEAR1, PEDS1, PER2, PEX14, PFDN1, PFDN2, PFKP, PGAM1, PGK1, PGP, PGRMC2, PGS1, PHACTR2, PHACTR4, PHAX, PHB1, PHLDA1, PI4K2A, PIAS2, PIK3CB, PIN1, PIP4K2A, PITHD1, PITPNM2, PIWIL2, PKD1L2, PKM, PKN2, PKN3, PKP1, PLAC8, PLAGL1, PLEK2, PLEKHA5, PLEKHG3, PLEKHG4B, PLEKHG5, PLIN2, PLIN3, PLK2, PLK3, PLLP, PLOD1, PNRC2, POLD4, POLR2A, POLR3A, POLR3B, POLRMT, POU2F3, PPA1, PPARG, PPFIA3, PPIL4, PPP1R14C, PPP1R1C, PPP1R35, PPP1R3E, PPP1R9A, PPP2R1A, PPP2R2A, PPP2R5A, PPP2R5E, PRAG1, PRDM1, PRDM4, PRELID2, PRF1, PRICKLE1, PRKAB2, PRMT2, PRMT5, PRMT7, PRNP, PROSER2, PRPH2, PRR12, PRR16, PRR23E, PRRC2B, PRSS23, PRSS3, PSD3, PSMA5, PSMB7, PSMD1, PSMD12, PSPH, PTGES3, PTGFR, PTK2, PTP4A2, PTPN23, PTPN9, PTPRB, PTPRE, PTPRF, PTPRJ, PTPRM, PUM1, PYM1, QSOX1, R3HDM2, R3HDM4, RAB10, RAB1A, RAB31, RAB7A, RAB7B, RABGGTB, RAC1, RAD1, RAD23B, RAD54B, RALBP1, RANGAP1, RAPGEF1, RAPGEF2, RAPGEF4, RARA, RASAL2, RASGEF1A, RASSF1, RBBP4, RBBP7, RBM26, RBM4, RBPJ, RCC1, RCC2, RDX, REN, REXO1, RFC1, RFC4, RFPL1, RFWD3, RGS4, RGS9, RHBDF2, RHOBTB2, RHOD, RHOF, RHPN2, RIC1, RIMBP2, RIPK2, RIT1, RMC1, RMND5A, RNASE1, RNF126, RNF141, RNF182, RNF185, RNF216, RNF8, RNFT2, ROBO3, ROCK2, ROR2, RPAP3, RPF2, RPL18, RPS10-NUDT3, RPS13, RPS19BP1, RPS4X, RPS6, RPTN, RRAS2, RRM2, RRP12, RSL1D1, RSRC1, RSRC2, RSRP1, RTN2, RTN4, RUBCNL, RUNX2, RUVBL1, RXRA, S100A10, S100A11, S100A6, SACK1B, SAE1, SAMD9L, SAP18, SAPCD2, SARS1, SBF2, SBSPON, SCARB1, SDHAF2, SEC23B, SEC24C, SEC31A, SEC61A1, SEC61G, SELENOW, SEMA4B, SEMA7A, SEPTIN7, SEPTIN9, SERBP1, SERTAD2, SET, SETD1B, SETD5, SETDB2, SF3B3, SFN, SFR1, SFSWAP, SH3KBP1, SH3PXD2A, SH3RF2, SHB, SHD, SHTN1, SIAH3, SIK2, SIL1, SIN3B, SIPA1L3, SIRPB1, SKAP2, SLBP, SLC10A7, SLC15A1, SLC23A2, SLC24A4, SLC25A51, SLC28A1, SLC2A1, SLC2A2, SLC35E1, SLC35F4, SLC3A2, SLC45A3, SLC4A1AP, SLC5A1, SLC6A6, SLC7A7, SLMAP, SMARCC1, SMCO1, SMG5, SMG6, SMIM23, SMIM29, SMPDL3A, SMYD4, SNAP47, SNORC, SNRPG, SNU13, SNX14, SNX32, SORBS3, SPAG16, SPC24, SPCS3, SPEN, SPIN1, SPINT2, SPMIP2, SPON1, SPPL3, SQSTM1, SRC, SREBF2, SRFBP1, SRI, SRRM1, SRRM3, SRSF1, SRSF3, SRSF7, SRSF8, SRXN1, SSBP4, SSH2, SSR3, ST6GALNAC1, STAM, STAT6, STC2, STEAP1B, STIM2, STIP1, STK11, STK33, STK39, STK40, STMN1, STPG1, STPG2, STRN3, SUGCT, SUMO2, SVIL, SYMPK, SYNCRIP, SYNE2, SYNGR4, SYP, SYT1, SYT5, SYTL1, TACC3, TADA2B, TANC2, TANGO6, TANK, TAX1BP1, TBC1D10A, TBL2, TEAD1, TECR, TEF, TFRC, TGFA, TGIF1, THUMPD3, TIAM1, TKT, TLK2, TLN2, TMBIM4, TMCO2, TMEM120B, TMEM14C, TMEM171, TMEM217, TMEM218, TMEM25, TMEM39B, TMEM45B, TMEM63C, TMEM69, TMEM86A, TMPRSS13, TMTC3, TNFRSF10A, TNFSF4, TNIP1, TNNI3, TOM1, TOMM40, TOR4A, TP53INP2, TPI1, TPRG1, TRA2B, TRAK1, TRIB1, TRIM24, TRIM25, TRIM7, TRIM8, TRPC4AP, TRPM4, TSC22D2, TSEN2, TSGA10, TSPAN1, TTC19, TTC7B, TTLL4, TUBA1C, TUBB2A, TUBB8, TULP3, TULP4, TXNDC17, TYW1, UACA, UAP1, UBAP1, UBAP2, UBC, UBE2D2, UBE2L5, UBE2O, UBE2W, UBE3C, UBE3D, UBE4B, UBP1, UBR3, UBTD1, UBTD2, UCK2, UHRF1, UNC5C, UNC5CL, UPP1, URB1, USP10, USP33, USP4, USP49, USP9X, UTRN, VAPA, VAV2, VCF1, VDAC1, VGLL4, VIM, VMP1, VPS26C, VPS37C, VPS53, VTI1B, VWF, WAC, WASHC5, WDR1, WDR37, WDR38, WFDC3, WNT16, WNT6, XPO1, XRCC6, YARS1, YBX3, YES1, YIPF4, YWHAZ, YY1, ZBTB17, ZBTB2, ZBTB7B, ZCCHC14, ZDHHC18, ZFAND3, ZFAND5, ZFYVE9, ZMIZ1, ZMYND11, ZMYND8, ZNF18, ZNF19, ZNF195, ZNF207, ZNF212, ZNF282, ZNF33A, ZNF365, ZNF385B, ZNF407, ZNF410, ZNF44, ZNF554, ZNF655, ZNF83, ZSCAN20, ZSWIM7, ZYG11B
